Paper: PMC9301877 (part 1 of 2)
Source: Rummagene, which extracts columns of genes from supplementary tables. Genes are given as human symbols even where the study used another organism, and not in the table's order.

Column: mmc17.xlsx-Annotation-hits; mmc17.xlsx-Annotation-Gene_Symbol
Genes (286): SLITRK5, ANKRD11, CDH10, CHD3, KDM5C, FBXO11, TRIO, KCNS3, PHF3, KANSL1, NUAK1, WDFY4, CASZ1, NTNG1, GIGYF2, ADNP, RAI1, WDR26, NR4A2, USP9X, RORA, ATP2B2, ANK2, ACHE, SHANK2, AGO4, NFIA, RPL10, ATRX, MYO9B, HEPACAM, LAMB1, UNC79, RERE, NR2F1, IRF2BPL, FRMPD4, CNKSR2, ZNF804A, CORO1A, TBR1, TRIM23, TSC2, BRWD3, GTF2IRD1, TRAF7, DYRK1A, CLCN4, DDX3X, CIC, ASH1L, PTEN, TRRAP, MYH10, DPYSL2, NBEA, HUWE1, ILF2, HNRNPU, KCND3, MED13, SMC3, SETD5, ASAP2, EFR3A, GABRB2, SPEN, STXBP1, MYO1E, ELAVL3, RIMS1, GABRB1, AP1S2, KAT2B, NR3C2, TCF4, KDM6B, PRODH, PPP2CA, OPHN1, CUL3, ARHGEF9, AFF2, PRKD2, RALA, WDR45, APBB1, NFIB, SKI, SCN8A, CSDE1, ASXL3, POGZ, KCNQ3, RORB, ATP1A1, EHMT1, EP400, STAG1, HERC2, DLL1, FOXP2, CCT4, ZC3H4, SPP2, UNC80, DAPP1, SON, KMT2E, PPP5C, OR52M1, CHD8, RELN, AGAP2, DYNC1H1, KIF5C, MAGEL2, PACS1, HECW2, MEIS2, SETD2, SPAST, SET, SCN2A, GRIA1, BCL11A, CDKL5, NCKAP1, LDB1, DNMT3A, PLXNB1, CTTNBP2, PTCHD1, DVL3, FOXG1, SLC6A1, LLGL1, UBR5, PPM1D, GPC4, CHD1, TLK2, ERBIN, MTOR, TRPM1, TANC2, KIRREL3, SPARCL1, CHRNA7, PCDH19, MYT1L, SYNCRIP, LAMC3, IQSEC2, TAF1, NUDCD2, UBE3A, RAPGEF4, LRRC4C, ARX, SOX5, MCM6, KIF14, UBE3C, PPP2R5D, TCF20, SYNGAP1, WDFY3, ATP2B4, UNC13A, HIVEP3, SMC1A, KATNAL2, ARHGAP5, CYFIP1, GABRB3, SETBP1, PHF2, AHI1, USP15, GABRA3, SLC7A3, DLX3, QRICH1, KMT2A, EEF1A2, PHF7, RAB2A, ARID2, GRIK5, RNF38, CNTNAP4, ATP10A, STXBP5, VIL1, TRAPPC9, TBX1, HCFC1, PHF8, CEP135, SMARCA2, PER2, FBN1, ZNF292, SMARCC2, FOXP1, ATP1A3, RLIM, BAZ2B, BTAF1, DSCAM, KCNQ2, CTCF, KDM6A, CELF4, EIF4E, BCORL1, CASK, WNT7B, RPS6KA3, HCN1, CNOT3, TUBA1A, DIP2C, CDK13, PCDH11X, NINL, GABRG3, MED13L, DISC1, TBL1XR1, SHOX, GRIN1, JARID2, MECP2, DMPK, CTNNB1, GPHN, MYO5A, GRIN2B, FMR1, NSD1, HDAC8, PAX5, KMT2C, SLC9A6, AMPD1, AHDC1, NEXMIF, PCOLCE, KAT6A, SCN1A, SIN3A, TCF7L2, MKX, RFX3, PARD3B, TAOK2, TNRC6B, AKAP9, PHIP, DMD, GABRA5, CHD7, MBD5, CAPRIN1, ARID1B, SMARCA4, AGO1, CLASP1, PHF21A, PSMD12, LEO1, ZNF462, VEZF1, SYNE1, SRCAP, P2RX5, NAA15, PTK7, CACNA1E, PRKD1, PHF12, GRIA2, GTF2I, TRIP12

Column: mmc18.xlsx-Node_attributes-Gene
Genes (455): BRWD3, USP9X, ITPR3, PSMD12, SPEN, KMT2E, GABRA3, TAF1, PAX5, RLIM, IRAK1, PPP2CA, FLRT2, KIF14, SIN3A, HEPACAM, KIRREL3, RAB2A, DSCAM, PRKAB2, STAT5A, MAP2K2, CHD3, ADM2, BTK, ATP2B2, PCDH11X, SCN1A, JAK2, GRPR, FOXP1, CHRM1, SKI, UBE3C, GNAI1, CSDE1, STXBP5, ITPR2, CACNA1C, NLGN1, AHI1, WDR26, CACNB2, ACTG1, CASR, SLC9A6, ASXL3, BCORL1, IAPP, ILF2, NFIB, KRAS, PRKD1, BRAF, MED13L, PROK2, ASH1L, KCNQ3, EEF1A2, CDKL5, CBL, CLASP1, ADCY3, KIDINS220, FGF16, UBE3A, FMR1, SCN8A, TRIP12, MAPK7, GABRB3, PHF3, RELN, SMAD4, CTNNB1, CACNA2D1, RALA, SYNCRIP, TNRC6B, ADCY9, PHF7, GRM7, LRRC4C, DIP2C, PTPN11, CTTNBP2, FBXW11, CAMK1D, KATNAL2, DLGAP1, BCL11A, KDM6A, SLC7A3, CAPRIN1, SMC1A, GABRG3, TAB3, RIMS1, FGFR4, GRIN2B, PPP2R5D, MECP2, ANK3, S1PR1, GPC4, MC2R, ARHGEF9, GABRB1, TRPM1, VAV2, GABRB2, WNT7B, ACHE, SYNE1, CASK, PHF8, CYFIP1, PHF21A, SHB, FBXO11, KDM6B, CLIP3, ATRX, ADCY2, TRAPPC9, TBX1, AVPR2, GAB1, STXBP1, BIRC3, SLC6A1, EGF, ARHGAP5, AGAP2, MYH10, RPL10, CHRM2, HCFC1, ARID1B, FOXP2, KMT2A, CREBBP, NLGN3, SRCAP, PTHLH, EHMT1, ARX, KIF5C, PRKCB, DMPK, FRMPD4, BTAF1, HTR5A, MAPK3, PRODH, LPAR4, NTNG1, MED13, ASAP2, TSC2, MYO5A, GRM5, GRIA1, PARD3B, CTCF, DNMT3A, SON, P2RX5, EP400, MAPK12, SCN2A, FGF2, RORB, TCF4, CAMK2A, DYRK1A, NR2F1, LDB1, TCF7L2, DNM2, MCM6, CCL5, CHD1, CXCR3, NFKB2, CDH10, CIC, STAG1, RPS6KA3, AGO4, ADCYAP1, REPS2, RLN2, NFATC1, SMC3, SYNGAP1, ITPR1, ADCY5, VAMP7, BTRC, LRP2, CLCN4, CACNA1F, AFF2, AGTR2, PAK2, ARRB1, ATF4, LLGL1, MAGED1, DYNC1H1, DISC1, CHD7, VCAM1, DAPP1, DLX3, GRIA2, LAMA3, AMPD1, DLG3, ATP2B4, LAMB1, KDM5C, PCDH19, ITSN1, UNC80, SHOX, HUWE1, ANK2, TCF20, FLRT1, GABBR1, GRIN1, CDK13, KL, MYO1E, ANKRD11, HTR2C, MTOR, HCRTR1, VIL1, CHRNA7, F2, MAGEL2, CCT4, HDAC1, CACNA1S, TANC2, QRICH1, SMARCA4, PTCHD1, GPR27, PACS1, APH1A, AGO1, KCNQ2, GRM6, APBB1, HRH2, CNOT3, AXL, PTEN, AP1S2, RORA, SETD2, CELF4, VIPR2, ATP1A1, PCOLCE, DMD, PHIP, SOX5, BAZ2B, TRRAP, VAV3, FZD4, CASZ1, RAI1, UBR5, APLN, TRIM23, NPBWR1, SLITRK5, AVPR1A, WDR45, P2RY4, IRF2BPL, SPP2, MKX, LEO1, DDX3X, TLK2, MAP2K1, MAP2K5, EP300, ZNF292, JARID2, PIK3CA, MEIS2, PTK7, UNC13A, GNRHR, GABBR2, UNC79, ADNP, FOXG1, MYT1L, RNF38, ELK1, NCKAP1, GRIK5, KMT2C, NBEA, OCRL, HCN1, PPM1D, IKBKG, MC5R, PRKD2, PPP5C, MBD5, RAP1A, SMARCA2, NINL, GPR83, RYR1, GTF2I, KCNS3, GTF2IRD1, YWHAG, CEP135, NLGN4X, HERC2, WDFY4, TRAF7, AKAP9, RGS2, ATP1A3, NUAK1, DEFB103B, ELAVL3, ITGAV, GABRA5, NUDCD2, ARID2, PHF2, DLL1, MYO9B, CYSLTR1, SMARCC2, RAF1, TLR3, FGFR1, LAMB3, KCND3, NAA15, NLGN2, AHDC1, VEZF1, ERBIN, RAPGEF4, GNAO1, EIF4E, SPARCL1, SYT1, ZNF804A, PLXNB1, RFX3, HIVEP3, TRAF2, SHANK2, SPAST, TBR1, CACNA1E, SET, IQSEC2, FNBP1L, TCF3, KAT2B, NSD1, CHD8, AP2S1, DLGAP2, TAOK2, KLB, CNTNAP4, GNAS, SHANK3, WDFY3, TBL1XR1, SCARB2, DVL3, APLNR, ZC3H4, CLTCL1, SETBP1, NRXN1, TUBA1A, NCK2, CUX1, KDR, NPY4R, CUL3, NR3C2, KCNJ6, FGFR1OP2, NFIA, CNKSR2, SARM1, DPYSL2, OR52M1, RIPK1, PSMD2, HNRNPU, OPHN1, TFRC, CORO1A, SYNJ1, SLC18A3, CRHR1, PER2, GPHN, FBN1, NRP1, CACNA1D, SETD5, HDAC8, USP15, HSP90AA1, TRIO, CUL1, DLG4, IKBKB, EPN2, CLTB, NFKBIZ, NRXN3, ATP10A, POGZ, CACNA2D3, PHF12, GIGYF2, MAP3K14, P2RY10, LAMC3, KANSL1, EFR3A, NR4A2, HECW2, ZNF462, NEXMIF, KAT6A, RYR2, RERE, MAPK11

Column: mmc18.xlsx-Connections_and_edge_attributes-Gene1
Genes (427): SET, ELAVL3, CUL1, STAT5A, IRF2BPL, RFX3, VAV2, CORO1A, MKX, PCOLCE, PTHLH, KDM6A, SYT1, CTCF, NLGN4X, IQSEC2, DLG3, BRAF, PIK3CA, CEP135, UBR5, APH1A, ADM2, GNAS, MAP2K2, USP9X, SKI, CHRNA7, ASXL3, AP1S2, STXBP5, FGFR1, GRIK5, ANK2, PRKAB2, SHB, KIF14, DISC1, NAA15, KL, CLTCL1, EP300, SYNJ1, NFATC1, IRAK1, NR2F1, TRAPPC9, DLGAP2, UBE3C, ANK3, CAPRIN1, HCN1, P2RX5, CAMK1D, RAPGEF4, EPN2, TUBA1A, KANSL1, DLL1, MAGEL2, NUAK1, ZNF292, LPAR4, SCARB2, PACS1, NLGN1, SIN3A, ASAP2, RGS2, F2, MED13, UNC80, NCK2, ARID2, P2RY10, ITSN1, CDKL5, HDAC8, MECP2, CDK13, GRIN2B, GRIA2, MC5R, KCNQ3, CHD1, ADCY3, NCKAP1, NLGN2, HNRNPU, GABRB2, FGFR1OP2, ATP2B2, CACNA1F, NFKB2, TLR3, ITGAV, NLGN3, PTCHD1, HTR2C, GABRB3, KIDINS220, GPHN, BIRC3, PAK2, TFRC, ARRB1, FOXP2, MCM6, PPP2CA, RYR2, NBEA, GRIA1, CHD7, ADCY9, NPY4R, PTK7, EIF4E, WDR26, GABRA3, SHANK3, NR3C2, TLK2, SETBP1, GNAI1, MAPK3, CASK, TRIO, DSCAM, CSDE1, EP400, NTNG1, AVPR1A, PHIP, ARX, DLG4, VCAM1, ATP1A1, MED13L, NPBWR1, KDM6B, CNOT3, SETD2, BCL11A, PPP2R5D, GPR27, KCNQ2, LLGL1, DPYSL2, GABBR1, PTPN11, RAB2A, PAX5, ATRX, ITPR3, TBX1, SLC18A3, ADCY5, HRH2, SMARCC2, KDM5C, REPS2, RNF38, RAF1, FBXO11, GRM6, RAP1A, PLXNB1, GNAO1, TCF7L2, CCL5, MYT1L, VEZF1, GABBR2, RAI1, SCN2A, FZD4, LRRC4C, PPP5C, CBL, FBXW11, OPHN1, HTR5A, LEO1, GTF2IRD1, USP15, GABRG3, HCFC1, UNC13A, AGTR2, SMC3, ZNF804A, TCF3, ITPR2, FGFR4, AXL, GRM7, CACNB2, RIPK1, PROK2, CACNA1D, VIL1, MYO5A, ATF4, BAZ2B, CCT4, KIF5C, SCN8A, WNT7B, JAK2, NUDCD2, SMARCA4, ARHGAP5, CDH10, VAMP7, SON, MBD5, GABRB1, POGZ, OR52M1, KDR, AFF2, PER2, PRKD1, FNBP1L, LAMB3, GRM5, NINL, MTOR, RYR1, MAPK11, CHRM2, TNRC6B, AVPR2, HSP90AA1, SETD5, NFIB, DIP2C, ADNP, ADCY2, ATP2B4, BRWD3, KAT6A, KCND3, KCNS3, SRCAP, ATP1A3, PSMD2, RERE, TCF4, MAP2K5, GNRHR, MAP3K14, RELN, ZNF462, DEFB103B, HCRTR1, DYNC1H1, CACNA1S, PSMD12, TRIP12, BTK, GPR83, CAMK2A, KAT2B, KLB, KATNAL2, FLRT2, PHF12, CACNA1E, JARID2, LAMC3, TBR1, SMC1A, HECW2, VIPR2, LAMB1, ANKRD11, AGO4, DNM2, KRAS, PHF21A, SHANK2, ATP10A, LDB1, UBE3A, SMAD4, TRAF2, NRP1, CLTB, CTTNBP2, FRMPD4, TRAF7, DAPP1, S1PR1, WDFY3, ILF2, GRIN1, DVL3, ACHE, TRRAP, PPM1D, RIMS1, OCRL, TCF20, SYNE1, ASH1L, KIRREL3, SOX5, IKBKB, EEF1A2, STXBP1, MYO1E, SYNCRIP, SLC9A6, CLCN4, CRHR1, ACTG1, MAP2K1, GRPR, AP2S1, SPAST, TSC2, GAB1, DNMT3A, CASR, CACNA2D1, CLASP1, HERC2, EHMT1, APLN, PHF8, VAV3, YWHAG, EGF, RLN2, APBB1, WDR45, PHF3, GIGYF2, NRXN3, SMARCA2, HDAC1, LRP2, RALA, TANC2, AGO1, LAMA3, IAPP, NFIA, CTNNB1, FMR1, MYH10, PCDH19, GABRA5, SLITRK5, NRXN1, MAPK12, FLRT1, BTRC, BTAF1, DDX3X, TAF1, RLIM, FOXG1, MAPK7, STAG1, MEIS2, PRKCB, CHRM1, PTEN, AHI1, BCORL1, TAB3, RORA, DLX3, DMPK, CUL3, ITPR1, CUX1, NSD1, HUWE1, AHDC1, RPL10, ZC3H4, NR4A2, GTF2I, P2RY4, TAOK2, MC2R, RPS6KA3, SPARCL1, NEXMIF, UNC79, PRKD2, CACNA1C, DLGAP1, SARM1, PCDH11X, ARID1B, CHD3, SHOX, KMT2E, DMD, WDFY4, FGF2, SLC6A1, SPEN, EFR3A, HEPACAM, FBN1, DYRK1A, ARHGEF9, AKAP9, TRIM23, NFKBIZ, CREBBP, CHD8, QRICH1, SYNGAP1, KMT2C, GPC4, SCN1A, PHF2, CXCR3, RORB, SPP2, CNKSR2

Column: mmc18.xlsx-Connections_and_edge_attributes-Gene2
Genes (429): MC5R, VAV2, ANKRD11, UBE3A, KIF5C, ARID2, RAPGEF4, IKBKG, TRAF7, PHIP, PCDH11X, NEXMIF, ANK3, SLITRK5, NBEA, PARD3B, CBL, RYR1, RAB2A, UBE3C, PTCHD1, EIF4E, STXBP1, TCF7L2, ARHGEF9, SLC9A6, GPR27, NLGN3, KMT2C, MBD5, SLC7A3, PACS1, NFKBIZ, DVL3, STXBP5, POGZ, FBN1, GNRHR, NPY4R, KAT2B, NFIB, CHRM1, UBR5, TBR1, GABRA3, KRAS, MAPK7, NTNG1, ATF4, RFX3, ZNF292, CCT4, LDB1, ADCY5, SLC18A3, DSCAM, TCF3, GRM7, SMARCA4, CACNB2, NLGN2, TSC2, DLL1, CHD3, CACNA2D1, GRIN2B, TBL1XR1, SPAST, GAB1, REPS2, CCL5, FLRT2, DAPP1, TAB3, ADCY3, MYH10, GNAO1, KAT6A, APLN, GABRB2, KIF14, DNM2, DNMT3A, KDM6B, CTNNB1, PRODH, P2RX5, PHF21A, ARX, PRKAB2, EP400, SYNE1, DLGAP2, AGO1, PHF7, SCN1A, NCKAP1, ERBIN, HCRTR1, DIP2C, AGAP2, IRAK1, EEF1A2, SCN8A, TANC2, NAA15, SHOX, TRIM23, MTOR, HERC2, PTK7, AGO4, KDM6A, DEFB103B, HRH2, GABRG3, UNC80, IRF2BPL, ATP1A1, HTR5A, MAP2K2, BIRC3, ZNF804A, RELN, LAMC3, SYNJ1, PLXNB1, CYSLTR1, PAX5, CHD7, NFATC1, PIK3CA, ASXL3, SET, SETD2, CACNA1F, KCNJ6, CUX1, SCN2A, GABBR1, AVPR2, RORB, CHD1, GRPR, CELF4, KMT2A, P2RY4, PTHLH, PHF12, YWHAG, BAZ2B, TNRC6B, AFF2, SIN3A, RERE, ACHE, MAPK12, CREBBP, CNTNAP4, BTAF1, RPL10, PHF2, ADCYAP1, DLX3, CASK, MAPK3, RYR2, NLGN4X, MAGED1, RAF1, WNT7B, TRRAP, LPAR4, CEP135, JAK2, GRIA2, TLR3, NFKB2, APLNR, GIGYF2, LLGL1, PHF8, SMAD4, PRKD1, CTCF, ITPR1, LAMB3, USP9X, CIC, KMT2E, CUL1, GRIA1, ADCY2, MYT1L, MC2R, ACTG1, VIL1, SLC6A1, GABRA5, PPP2CA, WDFY3, SYNGAP1, HTR2C, CACNA1E, GABRB3, ADCY9, SHANK2, KCNQ2, MYO1E, FBXW11, CAMK1D, SETBP1, BRAF, ITGAV, CLIP3, RIPK1, DPYSL2, SHB, VAMP7, ITPR2, RPS6KA3, ARHGAP5, ADM2, SMC1A, BTK, ANK2, RIMS1, DDX3X, ZNF462, TCF20, KIRREL3, FBXO11, SMARCC2, SPEN, MAPK11, VCAM1, LAMB1, TAF1, GNAI1, SRCAP, PRKCB, ITPR3, DLGAP1, TRIO, CLASP1, KDR, RORA, TCF4, MECP2, ITSN1, UNC79, MED13L, AKAP9, DLG3, HDAC8, LAMA3, ADNP, F2, FMR1, TBX1, SETD5, ARRB1, MYO5A, CXCR3, FGF2, NRXN1, MED13, KLB, BTRC, EPN2, EP300, WDFY4, ATRX, HCFC1, GRIN1, STAT5A, LRP2, CDKL5, KCNQ3, NRXN3, GPR83, HECW2, SOX5, PCDH19, CHD8, NR3C2, CSDE1, AP1S2, SARM1, MAP2K1, HCN1, IQSEC2, UNC13A, CDK13, CLTCL1, APBB1, APH1A, HSP90AA1, GPC4, PPP2R5D, JARID2, AHI1, MYO9B, MEIS2, FGFR1, PSMD2, ATP2B2, CUL3, FOXP2, USP15, EHMT1, KL, BCL11A, CHRNA7, HDAC1, FGF16, HUWE1, STAG1, PTEN, NR4A2, SON, OCRL, OPHN1, FNBP1L, KIDINS220, ELAVL3, NINL, FRMPD4, LEO1, NCK2, TRAF2, TRPM1, AGTR2, ATP10A, AHDC1, NPBWR1, RNF38, ILF2, AVPR1A, PAK2, GABRB1, ATP2B4, SYNCRIP, EGF, VEZF1, PSMD12, TFRC, CLTB, DYRK1A, CACNA1S, KDM5C, NFIA, CNOT3, NR2F1, ASH1L, DMD, CACNA2D3, DYNC1H1, VAV3, CAMK2A, AMPD1, FZD4, RAP1A, KCND3, S1PR1, SHANK3, TAOK2, CYFIP1, MAP2K5, WDR26, BRWD3, HEPACAM, AXL, ARID1B, ZC3H4, FGFR4, CHRM2, CAPRIN1, NRP1, SPARCL1, SMARCA2, TRIP12, GTF2IRD1, RLIM, CACNA1D, EFR3A, FOXG1, CTTNBP2, PTPN11, PPM1D, CRHR1, NSD1, SKI, BCORL1, SMC3, FOXP1, MAGEL2, GPHN, MAP3K14, GABBR2, ELK1, GRIK5, NLGN1, CACNA1C, CLCN4, SCARB2, TUBA1A, RAI1, GTF2I, CASZ1, VIPR2, IKBKB, HNRNPU, CNKSR2, MKX, DLG4, DISC1, AP2S1, PHF3, ATP1A3, PRKD2, TLK2, PROK2, GNAS, GRM5, QRICH1, RLN2, CASR, HIVEP3

Column: mmc20.xlsx-19A_458_potential_biomarkers-Ensembl_Gene_ID
Genes (79): DLGAP1, UBE3C, PHF3, RAPGEF4, SYT1, PIK3CA, HSP90AA1, USP9X, MECP2, KCND3, TRIM23, EHMT1, CHRM2, MBD5, SPEN, PSMD12, SRCAP, ZNF804A, TRRAP, RELN, LAMA3, DPYSL2, SCN8A, GRIN2B, KDR, SHANK2, ILF2, EIF4E, ATF4, PPM1D, QRICH1, ADCY2, NOXO1, CHD8, GABRB2, MYO1E, FGFR4, KCNJ6, TSC2, CAMK2A, CLASP1, PROK2, TNRC6B, GABRB1, PARD3B, MEIS2, ZNF462, FNBP1L, HRH2, ZNF292, TCF3, AKAP9, KCNQ3, DLG4, CHD7, DNMT3A, FOXP1, MYO5A, AHI1, ASH1L, RNF38, ITPR3, CDKL5, STAG1, AMPD1, KATNAL2, ELAVL3, MAGEL2, STXBP1, CACNA2D3, LRP2, BTRC, NR2F1, NRXN3, ANKRD11, SYNCRIP, ARHGAP5, CDK13, ARID1B

Column: mmc20.xlsx-19A_458_potential_biomarkers-Gene_symbol
Genes (80): DLG4, ILF2, PSMD12, MAGEL2, CHD8, EHMT1, DLGAP1, ELAVL3, ZNF804A, TRIM23, ASH1L, KATNAL2, STXBP1, SYNCRIP, KDR, RAPGEF4, PIK3CA, TNRC6B, TCF3, DPYSL2, MBD5, HSP90AA1, NOXO1, EIF4E, KCNJ6, ZNF292, CDKL5, MYO5A, PHF3, KCNQ3, USP9X, BTRC, KCND3, ITPR3, CACNA2D3, ATF4, FNBP1L, STAG1, MEIS2, GABRB1, TRRAP, RELN, MYO1E, FGFR4, ARHGAP5, TSC2, AMPD1, PARD3B, GRIN2B, SYT1, PROK2, GTF2I, MECP2, AKAP9, SRCAP, RNF38, LRP2, CHRM2, SHANK2, HRH2, LAMA3, ADCY2, AHI1, PPM1D, CDK13, SPEN, UBE3C, QRICH1, SCN8A, NR2F1, NRXN3, CHD7, CAMK2A, DNMT3A, FOXP1, ZNF462, GABRB2, ANKRD11, ARID1B, CLASP1

Column: mmc20.xlsx-19B_791_other_OTRGs-Ensembl_Gene_ID
Genes (153): ADCY6, MYOG, MYLK4, TBC1D4, SFN, PIK3R1, SHC2, INSL5, PTH1R, H3-3B, PIK3CB, IGFBP3, PIK3C2A, FGF9, LDLRAP1, RYR3, PMCH, KCNJ4, VAMP4, MAPK14, GAK, HTR1B, TAB2, SHC1, HCAR3, DLG2, GALR2, MMP7, JUNB, MC4R, PICALM, CCL27, PROKR1, XCL2, FADD, CXCL3, PTH, HCRT, AP2M1, LPAR3, CAMK1, CCR9, PLA2G4D, HRH4, P2RY1, MYLK, GPR150, ELMO1, PIK3CG, JUND, GNAQ, PTPN1, MAP3K7, PRKAB1, MMP2, HOMER2, CALML5, GNAT1, ACKR1, MCHR1, OPRM1, TIRAP, HTR2B, CALCR, NECAP1, EGFR, NFKB1, IRS2, S1PR2, ADRA1A, P2RY12, SSTR1, GHSR, CHUK, REPS1, GPR68, PTAFR, SUMO2, CEBPB, FOS, NRXN2, PPP3CC, DLGAP3, TAS2R50, GRM1, PDGFB, LPAR6, PTH2, IRF3, PTK2B, VAMP8, UBE2D3, SELE, HEBP1, SSTR2, APOB, EEF2K, NPSR1, VEGFA, CALM2, GRM8, S100A9, TSHR, HRH1, HRH3, GFRA1, RNF31, ARPC5, TAS2R60, ARRB2, CCR8, GFRA4, PACSIN2, BAG4, HTR1A, CAMK2G, CALML6, ATF2, TAAR1, GPR84, FGFR2, ACTR3, ATF7, AMPH, BIRC2, NOS3, LNPEP, HOMER1, HMGB1, KPNA3, TNFRSF1B, CCND1, EEF2, ARPC1A, FGF6, GPR18, FYN, SGIP1, GNAT3, F2R, CXCL13, GPR25, CYSLTR2, COPB2, CHRM5, CCR2, DLGAP4, ADRB2, CD36, DNAJC6, KCNJ5, TAS2R38, GPR15

Column: mmc20.xlsx-19B_791_other_OTRGs-Gene_symbol
Genes (156): CCR8, PTK2B, HMGB1, S1PR2, LDLRAP1, MMP2, MMP7, VEGFA, SGIP1, PTPN1, ADRA1A, CALCR, CCL23, ELMO1, UBE2D3, REPS1, MAP3K7, NECAP1, PROKR1, TAS2R50, PDGFB, KPNA3, FGF9, CCR2, DNAJC6, CXCL13, PACSIN2, KCNJ5, SHC2, MCHR1, NRXN2, TAB2, GNAT3, PTAFR, ARRB2, PIK3CB, PTH2, CYSLTR2, AATF, HTR2B, PRKAB1, IRF3, HCAR3, LPAR3, FGF6, DLG2, BIRC2, TIRAP, GPR68, TAS2R38, TAS2R60, GPR150, CAMK1, JUND, H3-3B, EEF2, HRH4, SFN, HEBP1, NOS3, P2RY1, CHUK, GPR15, CCR9, GNAQ, GRM8, LPAR6, GHSR, GAK, INSL5, ACTR3, SUMO2, IGFBP3, EGFR, OPRM1, NFKB1, CALML6, HOMER1, ADRB2, MYOG, CEBPB, KCNJ4, HCRT, HRH3, SSTR2, TAS2R14, DLGAP4, DLGAP3, FADD, LNPEP, ARPC1A, PIK3R1, PMCH, PPP3CC, GRM1, PICALM, CCL27, GALR2, FOS, HTR1B, ADCY6, GPR84, ARPC5, MC4R, CALM2, PIK3CG, TNFRSF1B, GNAT1, HOMER2, APOB, PTH1R, RYR3, ATF2, GFRA4, PLA2G4D, TBC1D4, CAMK2G, CHRM5, PIK3C2A, XCL2, NPSR1, IRS2, SHC1, MYLK, F2R, EEF2K, HTR1A, MAPK14, CCND1, GPR18, TAAR1, P2RY12, CALML5, MYLK4, CXCL3, VAMP4, TSHR, GPR25, GFRA1, HRH1, BAG4, COPB2, ACKR1, SELE, RNF31, FGFR2, JUNB, ATF7, S100A9, CD36, AP2M1, VAMP8, AMPH, PTH, FYN, SSTR1

Column: mmc10.xlsx-Sheet1-Gene_symbol; mmc14.xlsx-Sheet1-Gene
Genes (958): RELA, DLG3, TAX1BP1, IRS1, TAC1, MAFB, DLG2, EDNRA, IRF7, HOMER1, F2RL2, PLCB2, ITPR1, CXCR2, PROK1, LIFR, TAS2R9, MTNR1A, AP2M1, VIP, TRAF1, HTR5A, CLTA, NMUR2, C5, IRAK2, TACR1, CACNG2, KDR, RHOA, ATF2, JUN, GNB1, HTR1F, DAB2, AMPH, RXFP1, PPP1R12A, TRIP10, GNAI1, CAMKK2, GNAT2, MCHR1, CCKBR, PTGS2, MAPK11, TNKS2, PENK, CHRM3, EP300, CAMK1, OPRD1, RIT1, NECAP1, NTS, SRC, AVPR2, KLB, NLGN2, NFATC2, TSHR, HTR1E, MTNR1B, FFAR2, PRKCB, DCN, PTHLH, NOXO1, KL, TAS2R5, CAMK4, PTH2R, STAT6, LPAR4, SELE, TAS2R45, DRD3, CASP2, GNAO1, GNRHR, RNF31, TAB1, DRD4, H3C13, GALR3, FGF18, NPBWR1, ACKR3, IFNB1, SYT1, GAST, F2RL1, APLN, MAPK12, GRK3, FNBP1, CCL20, LAMC2, TBXA2R, LPAR1, RAB5A, KCNJ6, HDAC7, CXCL10, PCSK6, BCAN, EDN3, SST, PRKAB2, ADCY5, CACNA1D, ADRB3, BIRC3, CCL27, ADRA1A, WNT5A, RIPK3, MC2R, GNAT1, ROCK1, CACNA1S, TAS2R30, RLN2, FBXW11, MC3R, IGF1, PTGIR, INSL5, STON2, HSP90AA1, ELMO1, ADCY7, IGFBP3, IGFALS, CUL1, HRAS, SHARPIN, HCRT, CALM3, PROK2, TAS2R16, ACTR2, CXCL13, ADCY4, SAA1, CCL5, CACNA2D2, AGFG1, NFATC4, CD4, CACNA2D3, CD38, FGF4, VCAM1, HTR2B, GPR84, GPBAR1, MLN, NCK1, TAS2R1, GUCY1B1, PRKACG, HRH4, CCND1, FRS2, GPR83, ARTN, BCL3, CACNA2D4, JMJD7-PLA2G4B, GDF9, CACNA2D1, GPR4, NRAS, KCNJ5, ADRA1D, MC5R, PPP1CC, NMS, GPER1, BRAF, NRP1, STAT5B, CCL25, P2RY13, RIT2, CLTB, LDLR, FGF16, ADM2, ADM, CHRM4, NPS, DLK1, RYR3, NTSR1, LPAR6, PTGFR, HCRTR2, AGT, ARHGDIA, OXER1, NRXN1, AP2S1, AP2B1, CASR, NPSR1, AGTR2, FCHO1, FGF9, ANXA1, HOMER2, NTRK1, RELB, RAPGEF1, MAP2K1, P2RY14, FGF10, FGF20, PROKR2, CACNA1F, S1PR1, GPR17, REPS1, KCNJ9, ADRA2C, F2RL3, KISS1, EGFR, KISS1R, SOS1, BST1, ADCY3, DNAL4, PPP3R1, TRPV2, TRPM2, TAS2R39, LAMA3, S100A8, HLA-F, HDAC5, GRP, CXCL2, OXGR1, GFRA3, P2RY6, KLF4, GNAQ, ELMO2, YWHAB, NFATC1, ARPC2, GPR15, GHRH, IKBKE, NPY2R, PDGFRB, NGF, FLT1, C3AR1, NLGN3, NTSR2, UBE2D1, PMCH, HCAR2, EDNRB, MMP1, NPBWR2, GNA11, ARPC1A, TICAM2, CALM1, ADCY2, ADCY9, TLR6, CALCRL, BAG4, FURIN, PDGFB, DRD1, GAB1, SIM1, CNR2, CCR3, PLCB1, IKBKG, ADCYAP1, ADORA2A, TACR3, APH1B, HTR4, GRPR, CLIP3, H3C12, MADD, HCAR3, NFKBIZ, HLA-E, TAS2R3, H4C16, RYR2, ZMYM2, MYL9, OXT, ROCK2, TSHB, CCR10, S1PR5, NOTCH1, ADRB1, UTS2, S1PR4, EPN2, SYT2, GRM7, BIRC2, GPR55, GPR18, CHRM5, TRAF6, GLP1R, TAS2R46, JUND, PRKCA, MYLK2, GRK2, ADCYAP1R1, KCNJ14, NMBR, REL, GRM8, CGA, TAS2R7, FCHO2, RYR1, NFKB2, OPRK1, PTGDR, CAMK2G, MYL6B, SSTR1, MYF5, ADCY6, HTR2A, PRKAG2, PSMD2, ETS2, HIF1A, PTGS1, NRXN3, PTH, NLGN4X, GRM5, LRP2, CAMK1G, SSTR5, SHC1, GPR45, CD36, TRPV1, CRHR2, GNAS, MAP3K14, GALR2, STAT3, HTR2C, IGF2R, CXCR4, CACNG1, ITGAV, AQP3, SH2D2A, FLRT3, NPY4R, SQSTM1, SLC2A8, PTPN1, P2RY12, RXFP3, ADORA2B, LY96, PTK2, CEBPB, PIK3CB, RAMP3, SMAD3, TCF3, NMUR1, SMPD3, PCSK5, JUNB, CLTC, TAS2R20, XCR1, FLRT2, ARPC3, ACKR1, FADD, RGS2, GCGR, PTH2, MYF6, CRK, H3-3B, CEP43, PPP1CA, GFRA1, GPR68, AP2A1, FGF19, CALCB, AKR1C3, MAPK8, TAS2R41, PNOC, APLNR, UTS2B, CCL16, MMP14, PLA2G4A, S100A1, COPB2, FSHB, PROKR1, TRIM24, CRKL, CXCR3, GAL, ADRA2A, NCK2, KNG1, HRH2, FYN, MAP2K5, TAS2R43, RIPK2, FGFR2, C3, CCL23, GNA15, AVP, CACNB2, YWHAE, OCRL, CXCL16, CACNG7, SP1, IAPP, HEBP1, CACNG3, HSPA8, PPP1R12C, ARNT, INSL3, GAPVD1, PSEN2, GUCY1A1, FGFR1OP2, PPP1R12B, PLA2G4D, SKP1, CACNB3, CALML4, DRD2, YWHAG, ITGB3BP, CACNB4, CACNG8, HTR7, RACK1, DOCK1, GRM6, SHANK3, PIK3CA, CACNA1C, NLGN1, SSTR4, NFKBIB, M6PR, SHB, BTK, HCAR1, PIK3C2A, GABBR2, PPP1CB, BCL2L11, BID, NPW, CDKN1A, TAS2R38, PF4, PRKAA2, AGTR1, GRB7, SNX9, MYOD1, MAPK14, KRAS, PIK3R6, TGOLN2, CNTRL, TIMP2, RAF1, CACNB1, IKBKB, ITSN1, EEF2K, JAK1, PDGFA, ADCY1, FGFR3, SFN, EPN1, ATF7, BDNF, HIP1, YWHAH, TLR3, DLGAP3, CRHR1, CCR2, MCHR2, CRTC3, GRM2, TLR4, SGIP1, AP2A2, TNFAIP6, PRKAG1, PRKAA1, IRAK1, FGF1, GLP2R, TNFRSF1B, NPY5R, GNG2, SCT, GPR20, TAS2R42, PLCG1, GHRHR, HCRTR1, CDC42, TBC1D4, PPP3CB, TAS2R40, ERLIN2, RPS6KA5, FGF17, GIPR, NPB, CCR7, RXFP4, CYLD, MAP2K2, TANK, BDKRB2, SPAG9, TAS2R14, LTB4R2, TACR2, EDN1, P2RY11, MYL6, GCG, FPR2, MKNK2, CAMK2D, CAMK2A, KCNJ3, RASA3, VAMP3, CALCA, GRM1, APP, NPR2, PPP3R2, TRAF2, MAP3K8, LTB4R, MYD88, MYLK, CD3D, DEFB103B, GPR65, EDN2, DLG4, DDIT3, EEF2, TRADD, DRD5, PRDM4, FGF22, XCL1, IRF3, FFAR1, CCL28, IL6ST, MAPK3, ADAM17, TAS2R19, PRKAB1, EGF, PPBP, VIPR2, CASP3, ADORA1, RIPK1, RLN3, CYSLTR1, CASP8, SSTR3, TAB2, RASA1, PIK3R5, PLCB4, GPR150, PIK3R2, FGF3, CBL, CXCL1, UBE2D3, YWHAZ, CCKAR, CALML5, PRKACA, CHRM1, HFE, CD14, STAT1, FGFR4, TBK1, GNAI3, TRAF3, NPFFR2, SHC2, HLA-B, PRKCG, FPR3, CHRM2, ACAN, LDLRAP1, TNFAIP3, PRKCI, MYLK3, CORT, GNAZ, GPR32, QRFPR, PRKAG3, SLC18A3, PLA2G4B, APOB, TF, RCAN1, UBB, DLGAP1, ACTR3, RAP1A, VAMP2, PTPN11, PSPN, CAMK1D, PLA2G4C, UBE2D2, TAB3, CTTN, RAMP2, JAK2, CCR6, PIK3R1, LPAR3, TRH, REPS2, CNTNAP2, PPP3CA, GPR132, FGB, CCK, PACSIN2, ARRB2, BCL2A1, TLR2, MC4R, ARPC4, ELK1, CXCR5, RET, SCARB2, ADCY8, TNF, LNPEP, FGF6, CACNG5, HDAC4, GAK, CFTR, TAS2R60, GABBR1, CXCL5, FSHR, TAS2R31, UTS2R, ITPR2, SH3GL2, ACTG1, BCR, CRH, CFLAR, HRH1, MAPK1, CXCR6, VAMP4, NPFFR1, HOMER3, SHC3, TAS2R10, ADRB2, P2RY2, CXCL11, AAK1, PIK3CG, PXN, TAC3, RBCK1, QRFP, FGFR1, BDKRB1, KIAA0319, GFRA2, VEGFA, AATF, CXCL3, HLA-A, RPS27A, NPFF, FGF5, GPRC6A, APH1A, TRHR, MMP9, SUMO2, GHRL, PDGFRA, CALML3, VAMP7, DNAJC6, AXL, CALCR, OXTR, LHB, MMP7, CALML6, TAS2R8, CAMK2B, NSMAF, PLA2G4F, PTAFR, FGFRL1, CACNG4, RAC1, NOS3, FZD4, FLRT1, HLA-G, EPS15, NMB, CACNG6, UBC, RAMP1, CD44, LAMB3, GRM4, SYNJ2, GPR27, PLA2G4E, SYT9, CCL21, PSRC1, PTGES, XCL2, FFAR3, GPR25, FGF23, PTGER3, ARPC5, PTGER2, UCN, FRS3, CXCL8, P2RY4, RXFP2, ADORA3, SMAD4, CREBBP, VAV1, YWHAQ, GALR1, CALM2, ACTN4, HMGB1, TAS2R4, OPN4, MMP2, FGF8, LPAR5, CUX1, SARM1, PPP3CC, PTGDR2, FGF7, HIP1R, HDAC1, GNA14, S1PR3, CYSLTR2, KCNJ2, GRM3, CCL19, NPY, HAS2, GUCY1A2, TIRAP, NRXN2, HTR1B, ADRA1B, BCL2, MAGED1, NFKB1, PDYN, VIPR1, MC1R, ADRA2B, CXCL9, HLA-C, NMU, GIP, ITGB3, OPRM1, VAMP8, CNR1, ITPR3, PTH1R, PSENEN, HTR6, KCNJ4, TP53, FGF2, GHSR, CCR1, GNAI2, ARRB1, KIDINS220, MYOG, NFKBIA, GDNF, CCR4, P2RY10, FPR1, KCNJ12, AVPR1B, PPY, SYNJ1, MEF2A, MYLK4, PLCD1, LIF, NCSTN, TAS2R50, HTR1D, PYY, IGF2, CD3G, WASL, IRS2, FGA, NFKBIE, GFRA4, PTK2B, GPR176, SUCNR1, LPAR2, CLTCL1, VAV3, LHCGR, B2M, GNAT3, CHUK, PLCB3, GRB2, MAP3K7, MAPK7, KPNA3, F2, NGFR, TFRC, NLGN4Y, BEX3, POMC, TLR1, SSTR2, HRH3, MLNR, CXCL6, SCTR, ATF4, IRAK4, STAT5A, PTGER4, NHERF1, CXCR1, BIN1, CXCL12, PAK2, F2R, MEF2C, TAAR1, FOS, S1PR2, DNM2, CCR8, TNIP2, CCR9, P2RY1, CCR5, TAS2R13, PICALM, BTRC, NFATC3, AVPR1A, PTGER1, C5AR1, HTR1A, DLGAP2, TNFRSF1A, NPR1, OPRL1, DBNL, FGG, GNRH1, VAV2, AQP2, DVL2, FNBP1L, NPY1R, SMPD2, ANK3, BCAR1, PRKACB, NRTN, GNRH2, DLGAP4, MAP2, UBA52, S100A9, ACTB, TICAM1
